Paper: PMC5432298
Source: Rummagene, which extracts columns of genes from supplementary tables. Genes are given as human symbols even where the study used another organism, and not in the table's order.

Column: oncotarget-08-26802.nxml--Gene_ID
Caption: finding have evidenced that SET promotes DNA demethylation through a well-characterized active mechanism, involving TET**1**  Human transcription factors qPCR array performed in HEK293 and HEK293/SET cellsMEF2BMEF2CMYBMYCMYF5MYOD1NFAT5NFATC1NFATC2NFATC3NFATC4NFKB1NFYBNR3C1PAX6POU2AF1PPARAPPARGRB1RELRELARELBSMAD1SMAD4SMAD5SMAD9SP1SP3STAT1STAT2STAT3STAT4STAT5ASTAT5BSTAT6TBPTCF1TCF7L2TFAP2ATGIF1TP53YY1
Genes (42): AR, ARNT, ATF1, ATF2, ATF3, ATF4, CEBPA, CEBPB, CEBPG, CREB1, CREBBP, CTNNB1, DR1, E2F1, E2F6, EGR1, ELK1, ESR1, ETS1, ETS2, FOS, FOXA2, FOXO1, GATA1, GATA2, GATA3, GTF2B, GTF2F1, HAND1, HAND2, HDAC1, HIF1A, HNF4A, HOXA5, HSF1, ID1, IRF1, JUN, JUNB, JUND, MAX, MEF2A

Column: oncotarget-08-26802.nxml--Gene_ID_1
Genes (42): HNF1A, MEF2B, MEF2C, MYB, MYC, MYF5, MYOD1, NFAT5, NFATC1, NFATC2, NFATC3, NFATC4, NFKB1, NFYB, NR3C1, PAX6, POU2AF1, PPARA, PPARG, RB1, REL, RELA, RELB, SMAD1, SMAD4, SMAD5, SMAD9, SP1, SP3, STAT1, STAT2, STAT3, STAT4, STAT5A, STAT5B, STAT6, TBP, TCF7L2, TFAP2A, TGIF1, TP53, YY1
